Paper: PMC4597416
Gene lists read by software from the paper's tables and supplementary files (Rummagene). Names were converted to human gene symbols, whatever the organism studied; row order is not kept.

Column: 1471-2105-16-S13-S13-S2.xlsx-Input_Gene_list-Genes
Caption: published dataset on prostate cancer progression downloaded from Gene Expression Omnibus at NCBI (GSE6099) [**2**]  Additional File 2Input gene list. This excel file named InputGeneList.xlsx contains the list of 398 genes obtained after Benjamini and Hochberg FDR correction  Click here for file
Genes (318): ACAD11, ACOX3, ACSS1, ACSS3, ACTN1, ADIRF, ADPRM, AHSG, AKAP12, ALB, AMACR, AMOT, ANG, ANKRD28, ANTXR2, ANXA1, APC, ARHGEF3, ARL1, ARL6IP1, ARL8B, ARMCX3, ASNS, ASNSD1, ASPN, AURKA, BAG4, BBX, BDH2, BSPRY, C1orf174, CA12, CACNA1D, CAMK2A, CAST, CAV2, CBX3, CCDC50, CD38, CDC42EP4, CDCA5, CDK19, CELF1, CETN2, CFL2, CHD9, CKS2, CLIP4, CMTM3, CNN3, CNPY2, COMMD6, COPZ2, COQ2, CRIP2, CRISPLD2, CTNNA1, CTSB, CXXC5, DBNDD1, DDIT4, DDX5, DMXL1, DNAH9, DYRK4, E2F5, EFEMP2, EFS, EGFR, EID1, EIF2B4, ELF1, EMP2, ENDOD1, ENTR1, EOGT, EPDR1, EPHA1, ERCC5, ESD, F5, FAM13B, FAM177A1, FAT1, FCGRT, FNBP1L, FOXN3, FOXO1, FZD1, FZD8, GAS1, GCLC, GLG1, GLUD1, GPD1L, GSDMB, GSTM2, GSTM3, GSTM4, GSTM5, GSTO1, GSTP1, GTF2B, H2AX, H4C15, HADHA, HDHD2, HIBADH, HIPK2, HIPK3, HOXA13, HPS1, IARS1, ID4, IDH3A, IDO1, IGF1, IL1R1, IL6ST, IQGAP1, ISCA1, ITM2B, ITM2C, JMJD7-PLA2G4B, KANK1, KAZN, KCNJ8, KCNN3, KCTD20, KDELR3, KDM7A, KLHL12, KYAT3, LAMB2, LDHA, LGALS3BP, LGALSL, LNPEP, LPAR6, LSAMP, LSM6, MAF, MAFG, MAL2, MAP3K7, MAPK10, MAPRE1, MAST4, MAT2B, MBNL2, MBTPS1, MED21, MEIS2, METAP1, MITF, MME, MPZL2, MR1, MRRF, MTMR10, MYO6, MYOF, NAPB, NBL1, NCK1, NCOA6, NDFIP1, NEO1, NFIA, NIPAL3, NNT, NPTN, NR4A1, NUP210, OS9, PAICS, PAK1IP1, PARP6, PARVA, PATL1, PBX1, PCYOX1, PDCD11, PDCD4, PDE11A, PDLIM5, PFDN6, PGM3, PHACTR2, PHKG1, PIK3R1, PITPNA, PJA2, PKIB, PKN2, PLK1, PLP2, PNPO, POLE3, POLR3E, PRC1, PRDX1, PRRC1, PSMG4, PTEN, PTN, PTPN11, PTPRJ, RAB17, RAB23, RAB34, RAB3GAP2, RAB4A, RAB6B, RAF1, RALGAPA2, RBFOX2, RCC2, RHOB, RHOBTB3, RIN2, RND3, RNF13, SACK1H, SAPCD2, SELENOP, SETD3, SETD5, SGCB, SH3BGRL2, SH3RF1, SIK3, SLC12A4, SLC14A1, SLC15A2, SLC16A2, SLC18A2, SLC22A3, SLC25A33, SLC25A5, SLC25A6, SLC26A6, SLC29A2, SLC39A10, SLC40A1, SLC45A2, SLC6A8, SLN, SMAD4, SNRPN, SNX1, SOD2, SON, SOX4, SPDYE2, SRD5A1, SRSF3, SSR1, ST13, STAR, STAT1, STMN1, STX7, SULT1A4, SYNGR1, SYNPO2, TACC1, TAF1D, TBCEL, TBX3, TDP2, TGFB1, TGFB3, TGFBR3, THY1, TM9SF3, TMED10, TMED7, TMEM258, TMEM35B, TMEM47, TMEM50A, TMT1A, TOMM40L, TRAF3IP2, TRAM1, TRAP1, TRAPPC13, TRIM31, TRIM38, TRIM52, TSPAN13, TST, UBE2D2, UBE2J1, UBL3, UFM1, VAMP4, VEZF1, VPS36, VPS37C, WDR55, WDR90, WFDC2, WFS1, WWP2, XRCC6, YAP1, YWHAG, ZBTB20, ZIC2, ZMYND11, ZMYND8, ZNF250, ZNF532, ZNF606, ZNF655, ZYG11B
